Paper: PMC7068349
Gene lists read by software from the paper's tables and supplementary files (Rummagene). Names were converted to human gene symbols, whatever the organism studied; row order is not kept.

Column: ijerph-17-01148.nxml--Index; ijerph-17-01148.nxml--Indicator
Caption: Table 1. For analysis, we selected the top four indicators for each region (see **Table 4**)  Contribution of various indicators to medical undertakingsC1C2C3C4C5C6C7C8C9C10C11C12C13C14C15C16C17
Genes (10): C3, C12orf57, C7, C6, PLAC8, C5, C4A, SUPT20H, C9, C2
